Paper: PMC13535871
Source: Rummagene, which extracts columns of genes from supplementary tables. Genes are given as human symbols even where the study used another organism, and not in the table's order.

Column: v1.xml-Table_1-Target
Genes (9): MARCKS, PTEN, EGLN3, CBX7, STAT3, SOCS3, MTSS2, B4GALT3, CDKN1A

Column: v1.xml-Table_2-Target
Genes (9): DSC2, HIPK3, KRIT1, SOCS1, FOXO1, KLF2, BMP5, EFNA3, PTPN9
